Paper: PMC6785448
Gene lists read by software from the paper's tables and supplementary files (Rummagene). Names were converted to human gene symbols, whatever the organism studied; row order is not kept.

Column: MGG3-7-e00861-s001.docx-0-Gene
Caption: resulted in 16 potentially causative variants, all of which were potentially de novo (Table **S1**)  Click here for additional data file
Genes (15): ADAMTS7 AKAP9 ARMCX4 CCDC157 CNKSR2 GNPNAT1 HNF1B KMT2D LRP1 SIRT6 STAG2 STARD9 TAMALIN TIA1 TNFSF11
